Paper: PMC11612190
Source: Rummagene, which extracts columns of genes from supplementary tables. Genes are given as human symbols even where the study used another organism, and not in the table's order.

Column: 41525_2024_448_MOESM1_ESM.pdf-3-Gene_symbol
Genes (20): BANK1, CXCL6, ECE1, EYA1, GRM1, GUCY1A1, HOXD3, LIN28B, MCF2L, NUAK1, PLOD2, PPM1L, RTKN2, SEC14L1, SMYD3, SPAG6, SPRED3, SVOPL, TMEM178A, TNFSF11

Column: 41525_2024_448_MOESM1_ESM.pdf-5-Gene_symbol
Genes (20): ADGRA1, CHAT, CSF3, EDN3, EEF1A2, FOXA1, FOXB1, JPH3, MAGEC2, MB, MLC1, MUC5AC, MUC5B, NOTCH2NLB, NPIPA8, PADI1, RHBG, SHISA3, TBC1D3D, TOX3

Column: 41525_2024_448_MOESM1_ESM.pdf-6-Gene_symbol
Genes (20): BCAN, CD1A, CDH12, CNMD, CPNE4, CRYGD, CTAG1B, FDCSP, GAGE13, HOXD11, HOXD13, KEL, MAGEC1, NPB, NPHS1, NXF3, OR2I1, PAX5, SEZ6, SOX3

Column: 41525_2024_448_MOESM1_ESM.pdf-8-Target_gene
Genes (9): CPNE4, EEF1A2, FOXA1, FOXB1, INSR, LDLR, NXF3, SCD, WNT16
